Paper: PMC6264863
Source: Rummagene, which extracts columns of genes from supplementary tables. Genes are given as human symbols even where the study used another organism, and not in the table's order.

Column: pone.0208314.s002.docx-0-Name
Caption: Summary of identified differential protein candidates in this study.(DOCX)  Click here for additional data file
Genes (8): GSTO1, ENOPH1, RAC2, MTHFD1, ANXA2, LTA4H, HSPA8, RSU1
